Paper: PMC7471622 (part 3 of 5)
Source: Rummagene, which extracts columns of genes from supplementary tables. Genes are given as human symbols even where the study used another organism, and not in the table's order.

Column: mmc9.xlsx-Table_S9-Unnamed_6
Caption: Table S9Related to Figure 5B. Lists of gene sets that were found up- and downregulated in T2D as compared with adult non-diabetic α-cells
Genes (13): CDK9 CTNNB1 ENG FURIN ID1 ID2 ID3 PMEPA1 PPP1CA SERPINE1 SKIL TGFBR1 THBS1

Column: mmc9.xlsx-Table_S9-Unnamed_7
Caption: Table S9Related to Figure 5B. Lists of gene sets that were found up- and downregulated in T2D as compared with adult non-diabetic α-cells
Genes (55): AGT ANKRD1 ANXA1 ARF1 ARL2BP ATP13A2 BAD C2CD2L CAPN10 CASP1 CCL5 CD276 CHGA CPT1A CX3CL1 DOC2A EDN1 EXPH5 FFAR1 FGB FN1 G6PC2 HLA-DRB1 HLA-E HYAL2 IL4R IRF3 MAPK11 MEF2C MIF NPHS1 NR1H2 PDE4C PFN2 PINK1 POMC PRKCA PTAFR PTGER4 RAB3A RAC2 REST RHBDF2 SDC4 SGK1 SOX11 SOX4 SRGN STC1 STX4 SYTL5 TLR2 TRAF2 VAMP3 WNT5A

Column: mmc9.xlsx-Table_S9-Unnamed_8
Caption: Table S9Related to Figure 5B. Lists of gene sets that were found up- and downregulated in T2D as compared with adult non-diabetic α-cells
Genes (36): AFAP1L2 ALOX5 ANXA1 APOL3 AXL BDKRB2 CCL5 CX3CL1 CXCR4 ECM1 FAS FN1 FOS HDAC9 HLA-DRB1 ICAM1 IL4R IRAK2 ITGB6 LY75 LYZ MAP2K3 MGLL MIF NOD1 PARP4 PRDX5 PTAFR REG3G RXRA SERPINA1 SIGIRR THBS1 TLR2 TNFRSF10B TUSC2

Column: mmc9.xlsx-Table_S9-Unnamed_9
Caption: Table S9Related to Figure 5B. Lists of gene sets that were found up- and downregulated in T2D as compared with adult non-diabetic α-cells
Genes (11): CTRB2 CUZD1 IL32 LYZ MGST1 PRSS1 REG3G RPS2 SLC25A37 THBS1 ZFP36L1

Column: mmc9.xlsx-Table_S9-Unnamed_10
Caption: Table S9Related to Figure 5B. Lists of gene sets that were found up- and downregulated in T2D as compared with adult non-diabetic α-cells
Genes (17): CD276 EEF2K EIF4A2 EIF5A FURIN KRT7 MRPS24 RPL13 RPL18A RPL21 RPL27A RPL28 RPL4 RPL7A RPS2 RPS9 SIGIRR

Column: mmc9.xlsx-Table_S9-Unnamed_11
Caption: Table S9Related to Figure 5B. Lists of gene sets that were found up- and downregulated in T2D as compared with adult non-diabetic α-cells
Genes (9): GSK3B MYO1C PPP2R2B PRKCA SGK1 SLC25A37 TOMM22 TSC2 TSPO

Column: mmc9.xlsx-Table_S9-Unnamed_12
Caption: Table S9Related to Figure 5B. Lists of gene sets that were found up- and downregulated in T2D as compared with adult non-diabetic α-cells
Genes (10): AGT GSK3B HOXB4 ICAM1 IRAK2 LMO2 NFKBIA NOD1 TNFRSF10B TRAF2

Column: mmc9.xlsx-Table_S9-Unnamed_13
Caption: Table S9Related to Figure 5B. Lists of gene sets that were found up- and downregulated in T2D as compared with adult non-diabetic α-cells
Genes (14): ABCB7 APMAP BCS1L G6PC2 GSN HIPK1 ID1 NMT1 PAPSS2 PRMT2 SCAF8 SCCPDH SCG3 TBC1D20

Column: mmc9.xlsx-Table_S9-Unnamed_14
Caption: Table S9Related to Figure 5B. Lists of gene sets that were found up- and downregulated in T2D as compared with adult non-diabetic α-cells
Genes (19): ANK3 BANK1 BICC1 CDK9 CNTNAP5 ERO1B F11 FOSB FOXH1 HSPA1A KCNH6 NRM OAS3 OSBPL1A PKHD1 PPM1N RGS12 SELENBP1 SERTAD3

Column: mmc3.xlsx-α-cells-Unnamed_2; mmc3.xlsx-α-cells-Unnamed_16
Caption: Table S3This table contains the derivation of gene lists characteristic for each cell type in non-diabetic adult donors using multi-factor analysis of variance (ANOVA) and differential expression analysis. Genes appear in the file corresponding to the cell type in which they have the highest expression (ANOVA results sheets 3–9) and cell type specific gene sets composed of genes enriched for each cell type from non-diabetic (ND) adult donors derived from DE analysis of each cell type to all other cell types (sheet 10)
Genes (152): ABLIM1 ACSM3 ALDH1A1 ANKRD49 ARPC5L ARRDC4 ARX ASB3 ATF4 ATP5F1E BMS1 CACNB2 CD164 CDC42EP3 CDH10 CFC1 CFC1B CHGA CHST9 CIAO2B CLK3 CLU CNTN1 COX7A1 CRH CRYBA2 CXXC4 DGUOK DNAJC14 DPP4 DUSP12 DUSP14 ELMOD2 ENPP1 ENPP2 ERLIN2 F10 FIS1 FNIP2 FSTL5 FXYD3 FXYD5 GC GCG GDA GGA2 GLA GLB1 GLRX GLS GNAI1 GNG4 GPR119 GPR75-ASB3 GPX3 GRIA3 H4C16 HDAC6 HIGD1A HIGD1C IGFBP2 INO80D IRX2 KCNJ6 KCTD12 KLHL41 KPNA1 LOXL4 LRP11 MAFB MAP7D3 MLIP MOB1B MRPS11 MTSS1 MUC13 MYEF2 MYH10 NAA20 NDRG3 NDUFB6 NNMT NT5DC3 NUCB1 NUDCD2 NUDT1 OAZ1 OSCP1 PALLD PAPPA2 PCDH17 PDE9A PDK3 PDK4 PEMT PER2 PEX39 PHF23 PHTF2 PITHD1 PLAAT4 PLD3 PLIN3 PPIA PPM1H PPME1 PSME3IP1 PSMG3 RAB3C RGS4 RIPPLY2 RNF167 RPL7L1 SAPCD1 SCGB2A1 SCNM1 SELENOK SERPINI1 SESN1 SLC22A17 SLC35A4 SLC38A4 SLC61A1 SLC7A2 SLC7A8 SMOC1 SMYD3 SNF8 SPINK4 SPOCK3 SPTSSB SQOR STAT4 SURF2 SYNGR4 TENT5A TM4SF4 TMEM14A TMEM176A TMEM176B TMX4 TSPAN2 TTC39A TTC9C TTR UBE2V2 UBR2 UFC1 VGF VLDLR ZFAND2A ZSWIM7

Column: mmc3.xlsx-β-cells-Unnamed_2; mmc3.xlsx-β-cells-Unnamed_16
Genes (619): AAAS AACS AARS1 AASDHPPT ABAT ABCA5 ABCB7 ABCC8 ABHD14A ABRACL ACAP2 ACAT1 ACLY ACOT13 ACSL1 ADCYAP1 ADGRG1 ADH5 AHCY AHI1 AIP AKAP11 AKIRIN1 AKR1B1 AKTIP ALDOC ALKBH5 ALOX5AP ANAPC16 ANAPC5 ANKHD1 ANKHD1-EIF4EBP3 ANKRD36B ANO5 ANP32E ANXA7 APH1B API5 APMAP APPL2 ARB2A ARFGEF1 ARG2 ARL14EP ARLN ARMCX5-GPRASP2 ASAH1 ASH1L ATP6V1A ATP6V1B2 ATRX ATXN7L3B AZIN1 B3GNT5 BACE1 BAZ2B BCKDHA BCLAF1 BCS1L BEX2 BHLHE41 BKGD BLCAP BMI1 BNIP1 BNIP3L BPNT1 BRD7 BRD8 BRI3 BTBD3 BTF3L4 BTG3 C15orf61 C22orf42 C9orf72 CACUL1 CADM1 CAMK2N1 CARS1 CASR CBLB CBX1 CCDC47 CCNK CD200 CD99L2 CDC26 CDC5L CDCP1 CDKN1C CDV3 CEP44 CEPT1 CFAP144 CFAP36 CFAP95 CFDP1 CFL2 CHD7 CHM CHMP5 CHN1 CIRBP CIROZ CKAP4 CKS1B CLASP2 CLCN3 CLDN12 CLGN CLNS1A CMC2 CMIP CNBP CNEP1R1 CNP COMMD1 COMMD10 COPS3 COPS7A COX11 CPD CPEB4 CPQ CPSF6 CSDE1 CTBP1 CTSA CYYR1 DAAM1 DACH1 DALRD3 DAPL1 DARS1 DDX24 DDX3X DDX5 DDX50 DENR DEPP1 DHX40 DICER1 DLK1 DNAJB9 DNAJC2 DNAJC3 DNAJC9 DPP6 DUSP11 DUSP26 EAPP EDIL3 EDN3 EFCAB7 EIF1 EIF2AK2 EIF2B3 EIF2D EIF4A2 EIF5A2 ELAVL4 ELMO1 ELOF1 ELOVL5 ELP2 ENO2 ENOPH1 ENPP5 ENTPD3 EPHX2 EPS15 ERCC1 ERICH5 ERO1B ERP29 ESCO1 ESD ETNK1 ETS1 EXOC2 EXOSC5 FAHD1 FAM47E FAM91A1 FASTKD1 FBXO3 FEM1A FGGY FOXA2 FOXN2 FOXO1 FOXP2 FYTTD1 G3BP2 G6PC2 GATAD1 GCC2 GDAP1 GEM GNAS GNB1 GNS GOLGA7 GORAB GPN3 GPX4 GRB10 GSN GSTM2 GTF2A1 GTF2F1 H4C2 H4C5 HACD3 HADH HECTD1 HERC1 HERC4 HIBADH HIPK1 HLTF HMGCLL1 HNRNPH2 HOOK3 HOPX HSCB HSD17B4 HSF2 HUWE1 IAPP ICA1 ICA1L ID1 IFT22 IFT38 IGF1R IMMP2L ING2 INS INS-IGF2 INSM1 ISCA1 ISCU ISOC1 JAKMIP2 JARID2 KAT6B KBTBD4 KCNK16 KCNMA1 KCTD20 KIF1A KIF21A KIF3A KIF5C KMT2A KPNA3 KPNA5 LAMTOR1 LARP4 LIN7B LMAN1 LMO1 LNPK LTA4H LUC7L3 LYRM2 LYSET LYSMD2 MAD2L2 MAN1A2 MANEAL MAPK10 MAPK13 MAPRE1 MAST3 MATR3 MBIP MCOLN3 MCRS1 MDP1 MED21 MED31 MESD METTL14 METTL25B METTL3 MIA2 MIA3 MIS18A MIS18BP1 MLLT11 MMGT1 MMUT MNAT1 MORF4L1 MPHOSPH8 MPP1 MRPL17 MRPL48 MRPL49 MTERF2 MTMR7 MTURN MYCBP2 MYO1D MYO3A MZT1 NAPB NBEA NCBP2 NCK1 NCSTN NDUFS3 NEBL NEMF NEU1 NIP7 NKIRAS1 NKX2-2 NMD3 NME5 NMT1 NOC3L NPTX2 NRDC NSD3 NSF NSRP1 NUDCD3 NUDT2 NUDT22 NUFIP2 NUP42 OAT ODR4 OMA1 OSGEP OSTM1 OXR1 PAFAH1B2 PAIP2 PAK1 PAK3 PAM PAN3 PAPSS2 PARP1 PARP9 PARVB PCDHA1 PCDHA10 PCDHA11 PCDHA12 PCDHA13 PCDHA2 PCDHA3 PCDHA4 PCDHA5 PCDHA6 PCDHA7 PCDHA8 PCDHAC1 PCDHAC2 PCGF5 PEBP1 PEPD PET117 PFDN5 PFKFB2 PFKM PFN2 PGGT1B PGRMC2 PHACTR2 PHC3 PIAS1 PIGF PIN4 PIR PJA2 PLAAT3 PLAGL1 PLCB4 PLCXD3 PLEKHA6 PLEKHB2 PMVK PNPO POLB PPIL3 PPP1R1A PPP2R2A PPP4R3A PPP6C PPT1 PPWD1 PRCP PRMT2 PRRC2B PSAP PSMB5 PTCD3 PTEN PTPMT1 PTPN11 PTPRN PWP1 PXN RAB14 RAB18 RAB22A RAB26 RAB2B RABGAP1L RAD17 RAD21 RAP1GDS1 RARS2 RBL2 RBM18 RBM6 RCOR3 RELCH RFK RGS9 RIC3 RICTOR RIN2 RMND5A RNF113A RNF13 RNF139 RNF187 RNF2 RNF216 ROBO1 ROBO2 RPL15 RPL17 RPL3 RPL41 RRAGD RRM1 RSBN1 RSF1 RSL24D1 RSRC1 RTCA RUFY3 RUNX1T1 RWDD2B SAMD11 SAR1B SBNO1 SC5D SCAF8 SCAND1 SCCPDH SCG3 SCGB1D2 SCGN SDCCAG8 SEC62 SENP5 SENP6 SERGEF SERINC1 SETD3 SF3B2 SGCB SH3BGRL2 SH3GL2 SHISAL2B SIKE1 SIL1 SIPA1L2 SIRAL1 SLC18A2 SLC25A11 SLC25A12 SLC25A13 SLC25A26 SLC25A32 SLC25A36 SLC29A1 SLC30A8 SLC33A1 SLC38A6 SLC39A6 SLC39A9 SLC48A1 SLC4A7 SLC6A6 SLC9D1 SNAP25 SNRNP35 SNRNP40 SNRPN SNU13 SNURF SP1 SPATS2 SPCS2 SPOP SREK1 SRPK2 SS18 SS18L2 SSR4 ST18 ST3GAL5 STAT3 STAU2 STK3 STX12 STX1A SURF4 SUSD4 SVIP SWI5 SYT13 SYT14 SYT4 SYT7 TAF7 TANGO2 TASP1 TBC1D20 TBC1D24 TCF4 TENT5C TERF2IP TFB2M TFF3 TGDS THAP5 THOC1 TLK1 TMEM106C TMEM138 TMEM14B TMEM209 TMEM245 TMEM33 TMEM38B TMEM9 TMX1 TOB1 TOM1L1 TOPORS TPD52 TPM3 TPP1 TRAPPC13 TRAPPC2 TRAPPC2L TRIQK TRPM7 TSC22D1 TSPAN1 TSPAN7 TSPYL1 TSPYL5 TTC17 TUBB TUBE1 TULP4 TVP23B TXLNA TXNDC9 UBA2 UBA6 UBE2A UBE2D4 UBE2H UBE3C UIMC1 UNC80 URI1 USP11 USP2 USP48 VAMP3 VCP VDAC3 VEGFA VEGFB VOPP1 VPS35 VPS36 VPS37A VRK2 VWA5A WDR6 WLS XPC YIPF5 YPEL2 YWHAQ ZBTB4 ZCCHC17 ZCRB1 ZDHHC4 ZDHHC6 ZFP36L2 ZFR ZMYND11 ZNF148 ZNF226 ZNF331 ZNF33A ZNF395 ZNF638 ZNF711 ZNF721 ZNF770 ZNF91

Column: mmc3.xlsx-𝛾_PP_-cells-Unnamed_2; mmc3.xlsx-𝛾_PP_-cells-Unnamed_16
Genes (1105): A1BG A1CF ABCE1 ABHD10 ABHD2 ABT1 ACADVL ACBD3 ACP1 ACTR3 ACTR6 ADK AEBP2 AFF4 AFTPH AGPAT1 AHSA1 AKAP9 AKIP1 AKIRIN2 ALDH18A1 ALG11 ALG14 ALG2 ALG3 ALYREF ANKH ANKRD10 ANKRD11 ANKRD12 ANKRD17 ANKRD37 ANO10 AP3D1 AP5M1 APC APIP APLP1 APOH APOO APPBP2 APPL1 ARCN1 ARHGAP5 ARHGEF12 ARHGEF28 ARID1A ARID2 ARID4B ARL1 ARL6IP1 ARL6IP4 ARL8B ARMCX3 ARNT2 ASB6 ASL ATF2 ATG101 ATG4D ATG5 ATOX1 ATP1A1 ATP2A2 ATP2A3 ATP2B4 ATP5MGL ATP6V0A1 ATP6V0C ATP6V0E2 ATP6V1F ATP6V1G1 ATP6V1H ATP8A1 ATRAID ATXN10 AURKAIP1 B9D1 B9D2 BAG1 BAG6 BAIAP3 BAZ1A BBS2 BCCIP BCL2L13 BCL2L2-PABPN1 BDP1 BET1 BEX3 BEX4 BIRC3 BLVRA BMERB1 BMP5 BMP6 BORCS7 BPGM BPTF BRAF BRD2 BRD3 BRK1 BSG BTF3 BUD31 BZW1 C12orf57 C14orf119 C15orf40 C18orf32 C1orf122 C2orf76 C9orf78 CACNA2D3 CACYBP CALB1 CALM3 CAMK2B CAMK2D CAMLG CAND1 CAPNS1 CARTPT CASD1 CASP3 CBR4 CCDC59 CCNH CCPG1 CCT6A CCT7 CD320 CD55 CDC16 CDC42 CDC42BPA CDC42SE2 CDC50A CDC73 CDK11A CDK11B CDK2AP1 CDK4 CEBPD CEBPZ CELF1 CENPC CEP126 CEP15 CEP170 CEP350 CEP41 CERS2 CERT1 CETN2 CFAP20 CFAP97 CHD2 CHGB CHMP2A CHN2 CIAO2A CIMIP2A CIPC CIRSR CKAP5 CKLF CLDN7 CLDND1 CLIP1 CLK1 CLK4 CLN5 CLOCK CLSTN1 CLTB CMTM6 CMTM8 CNDP2 CNPY2 CNTN4 CNTRL COA5 COG7 COMT COPB2 COPG1 COPRS COTL1 COX16 COX17 COX5A COX8A CPE CPNE3 CPNE8 CRBN CRCP CREB1 CREBRF CRIP2 CRMP1 CRYGD CRYZ CSE1L CSNK1A1 CSPP1 CTBP2 CTBS CTNNA1 CTNNBL1 CTNND1 CTSL CTSS CUTC CXCL8 CYB561 CYB5R1 CYP20A1 CYSTM1 DAPK1 DAXX DCAF16 DCAF5 DCAF7 DCAF8 DCAKD DCTN2 DCTN6 DCXR DDB1 DDOST DDR1 DDRGK1 DDT DDTL DDX10 DDX23 DEF8 DENND2B DENND4A DENND5A DHDDS DHX8 DMAC2L DMAP1 DNAJB12 DNAJB6 DNAJC10 DNAJC12 DNAJC25-GNG10 DNAJC8 DNASE2 DND1 DNTTIP2 DPAGT1 DPF2 DPY30 DTWD1 DTX3L DUSP3 DUSP6 DYNC1I1 DYNC1LI2 EBP ECE1 ECHS1 ECI2 EEA1 EEF1AKMT3 EFR3B EGR1 EHBP1 EID1 EIF1AD EIF1B EIF3J EIF3K EIF4A3 EIF4G2 EIF4G3 EIF4H EIF5 EIF5B ELK3 ELL2 ELOC EMC10 EPB41L3 EPC1 EPCAM EPM2AIP1 ERAL1 ERG28 ERLEC1 ERMAP ERO1A ESF1 ETF1 ETFB ETFRF1 ETV1 EVI5 EXOC1 EXOSC10 EXOSC8 EXOSC9 FABP5 FAM107B FAM111A FAM174B FAM229B FAM234B FAM3C FARSB FBXL16 FBXL3 FBXO2 FBXO8 FGD4 FGFR1 FGFR1OP2 FIP1L1 FKBP2 FKBP3 FLOT2 FMR1 FOSB FOXO3 FRA10AC1 FRG1 FTH1 FTL FTO FTSJ1 FYRD1 GAPDH GBA1 GBP2 GCNT3 GDI2 GEMIN7 GFUS GGCT GGPS1 GIGYF2 GLCE GLMP GLRX3 GLT8D2 GLUD1 GNG10 GNL2 GNL3 GOLGA2 GOLGA4 GOLGA5 GOLGB1 GOLM2 GOLPH3 GON7 GORASP2 GOSR1 GOSR2 GPATCH8 GRIA2 GRSF1 GSPT1 GSTO2 GTF2A2 GTF2F2 GTF3A GYG1 H2AJ H2AZ1 H2AZ2 H4C11 HAX1 HCFC2 HDGF HDHD2 HGD HIBCH HINT1 HLA-E HNRNPH1 HNRNPK HPF1 HSP90AA1 HSPA4 HSPH1 HYOU1 ICAM2 ID2 ID4 IDNK IER3IP1 IFI6 IFNAR1 IFNGR1 IFRD2 IFT20 IFT46 IFT52 IKBIP IL6ST IMP3 INA INPP5F IP6K2 IPO8 IQCK IQGAP1 IRF2BPL IRF3 IRF9 IST1 ITGA2 ITGB5 ITM2B ITPRID2 ITSN2 IWS1 JAGN1 JAK1 JKAMP JPT1 JTB JUNB KBTBD3 KCNJ8 KCNMB2 KCTD3 KCTD6 KDELR1 KDM3A KDM5A KDM5B KHNYN KIAA0319 KIF1B KIF9 KIFAP3 KLF10 KLHDC2 KLHL28 KRAS KRCC1 KRI1 KRT10 KTN1 LAMP1 LAMTOR3 LAMTOR5 LARP7 LARS1 LCMT1 LCOR LENG1 LENG9 LEPROTL1 LLPH LMCD1 LOC728392 LPGAT1 LSG1 LSM1 LSM2 LSM4 LSM6 LSM7 LSMEM2 LTV1 LUC7L LYPLAL1 LZIC MAF MAGED1 MAGEH1 MAP2 MAP6 MAP9 MAPK1IP1L MAPRE2 MARF1 MASP2 MBNL1 MBOAT4 MCFD2 MDFIC MDM4 MECP2 MED27 MED28 MED7 MEF2A MEGF9 MEIS2 METTL18 METTL23 METTL5 MFAP3 MGA MIA2 MICOS13 MICU2 MIDEAS MIX23 MLH1 MLLT10 MLLT3 MLXIPL MMRN1 MPC1 MRFAP1 MRNIP MRPL10 MRPL15 MRPL16 MRPL23 MRPL39 MRPL46 MRPL47 MRPL50 MRPL54 MRPL55 MRPS18A MRPS25 MRPS26 MRRF MSANTD3 MSL3 MSX1 MT1X MTCH1 MTERF4 MTFR1L MTIF3 MTRFR MTRR MTX2 MXRA7 MYDGF MYG1 MYO1B MYO1C MYO6 MZT2B NAA10 NAA38 NAP1L1 NAPA NAPG NASP NAT14 NBEAL1 NCEH1 NCKAP1 NCOA1 NCOR1 NDN NDUFA12 NDUFA2 NDUFA5 NDUFA7 NDUFA8 NDUFA9 NDUFAF1 NDUFB1 NDUFB8 NDUFC1 NDUFV2 NEDD8 NEDD8-MDP1 NENF NEUROD1 NFATC3 NFE2L2 NFKBIA NFU1 NFYB NICOL1 NIPAL3 NIPBL NIT2 NKAP NKTR NMRK1 NOAZFP NOL7 NOL8 NONO NOP56 NOSIP NPFFR2 NPM2 NPNT NPTN NR0B1 NR4A2 NRBF2 NRBP1 NSA2 NSG2 NSMCE1 NTPCR NUDC NUDT16L1 NUDT21 NUP214 NUP35 NUP62 NUP88 NUTF2 OCIAD1 OFD1 OGT OLA1 OPA1 OS9 OSBP OSBPL2 P4HB P4HTM PABPN1 PACSIN2 PAF1 PAIP1 PAK1IP1 PARD3 PARL PARM1 PARP8 PAWR PAX6 PBX1 PCCB PCDH10 PCGF1 PCLO PCMT1 PCMTD1 PCMTD2 PCNA PCSK1N PDCD2 PDCD6 PDCD7 PDE3B PDE4DIP PDRG1 PDS5A PDZD11 PDZD8 PEDS1-UBE2V1 PEF1 PEG10 PEG3 PFDN2 PFDN4 PGRMC1 PHF1 PHLDB2 PIBF1 PIGH PIGK PIGS PIGY PIH1D1 PIN1 PIP4K2C PKD2 PKP4 PLCXD2 PLEKHA1 PLEKHA5 PLK2 PLOD3 PLPPR4 PLS1 PLSCR1 PMAIP1 PMF1 PMF1-BGLAP PNN POGZ POLD2 POLR1F POLR2C POLR2I POLR2J2 POLR2K POLR3GL POLR3H POU2AF3 PPA1 PPID PPIL4 PPP1CC PPP1R2 PPP2CA PPP2R1A PPP2R2B PPP2R5C PPP4C PPY PQBP1 PRDM2 PRDX5 PRH1 PRICKLE2 PROCR PRPF39 PRPF8 PRR13 PRR4 PRUNE2 PRXL2A PSMA1 PSMA2 PSMB1 PSMB10 PSMB3 PSMB7 PSMC1 PSMD1 PSMD11 PSMD12 PSMD13 PSMD4 PSMG4 PSPH PTBP2 PTCD1 PTK2 PTP4A2 PTP4A3 PTPRN2 PTTG1IP PUM2 PURA PYCR1 QDPR QRICH1 RAB10 RAB1A RAB21 RAB29 RAB3B RAB3IP RAB5B RAB7A RABGAP1 RABL3 RAD23B RAD51C RALGAPA1 RALGAPA2 RAMAC RANBP1 RAP1A RASD1 RB1CC1 RBM5 RBM7 RBMX RCAN2 RCHY1 RCN1 REEP3 RERE REV1 RFC1 RFX6 RGL3 RGS16 RGS17 RHBDD2 RHEB RHOA RIMS2 RIPK2 RNASE4 RNASEK RND3 RNF11 RNF141 RNF149 RNF168 RNF169 RNF181 RNF5 RNPC3 ROGDI ROMO1 RPA2 RPAIN RPE RPF1 RPL22 RPL24 RPL26L1 RPL36AL RPL6 RPP25L RPP30 RPS20 RPS6KA3 RRAGA RRAGB RREB1 RRP15 RSPH1 RSRC2 RTF1 RTL8A RTN3 RUFY1 RUFY2 S100B SAFB2 SAP30BP SART3 SAT2 SATB1 SAV1 SAYSD1 SCG2 SCG5 SCMH1 SCP2 SCRN1 SDHAF4 SDR39U1 SEC22A SEC22B SEC23B SEC24D SEC61A1 SEC61G SEH1L SELENOM SELENOS SELENOT SEMA3E SENP7 SEPHS2 SERTM1 SETD5 SEZ6L2 SF1 SF3B1 SF3B5 SFXN1 SGCE SH3BGRL SHMT2 SINHCAF SKIC3 SKIC8 SKIL SLC25A28 SLC25A39 SLC25A4 SLC30A9 SLC35B1 SLC35E1 SLC36A4 SLC37A4 SLC40A1 SLC41A2 SLC41A3 SLC4A10 SLC50A1 SMARCA1 SMARCA2 SMARCA4 SMC4 SMCO4 SMDT1 SMIM14 SMIM24 SMIM29 SMIM8 SMPD1 SMPDL3A SNAP23 SNRNP200 SNRNP25 SNRPA1 SNX13 SNX17 SOD2 SPART SPC25 SPECC1L SPEN SPIN1 SPINT2 SPTAN1 SQSTM1 SRBD1 SRFBP1 SRI SRP19 SRP54 SRP68 SRRM1 SRSF11 SRSF4 SSB SSX2IP STARD3NL STARD4 STARD7 STAT1 STAT2 STIP1 STK39 STMN1 STMN2 STOML2 STX18 STX3 STX8 STXBP5 SUCLA2 SUCLG1 SUCO SUGT1 SUMO3 SUPT20H SURF1 SYCP3 SYF2 SYS1 TAF6 TAF9B TAGLN3 TALDO1 TANK TAOK1 TARDBP TASOR TBC1D23 TBCA TBCB TBCC TBP TCEAL1 TCEAL3 TCEAL4 TCEAL9 TCERG1 TENT2 TFAM TFG TFRC THAP4 THSD7A TIMCC TLE5 TM2D3 TM7SF3 TMCO1 TMCO6 TMED10 TMED7 TMED9 TMEM128 TMEM17 TMEM170A TMEM181 TMEM184B TMEM200A TMEM214 TMEM230 TMEM25 TMEM256 TMEM258 TMEM41B TMEM47 TMEM50B TMEM54 TMEM9B TMOD1 TMOD3 TNFAIP3 TNFRSF11B TNFRSF12A TNRC6B TOLLIP TOMM20L TOMM22 TOMM34 TOR1AIP1 TOR1AIP2 TOX3 TP53BP1 TPR TPRKB TRA2B TRAPPC3 TRAPPC4 TRAPPC5 TRIM13 TRMT11 TRPC4AP TRUB1 TSC22D3 TSLIG3A TSNAX TSPAN13 TSPAN3 TSR2 TSR3 TSTD2 TTC19 TTC3 TTC32 TTLL7 TUBA1A TUBB2A TUBB4B TUFM TWSG1 TXN2 TXNDC5 TXNL1 UBE2D2 UBE2E1 UBE2Q1 UBE2R2 UBE2V1 UBL3 UBQLN1 UCHL5 UCN3 UFD1 UGDH UGT2B4 UHMK1 UNC5CL UNC79 UPK3BL1 USH1C USP1 USP16 USP33 UTP14C UXT VAPA VDAC2 VKORC1 VNN2 VPS25 VPS35L VPS54 VPS72 VPS8 WAC WBP11 WDR54 WDR55 WDR74 WFS1 WNK1 WNT4 WWP1 XIAP XPA XPR1 XRCC1 XRCC6 XRRA1 YAE1 YIPF2 YIPF3 YME1L1 YWHAE YWHAH ZBTB43 ZC3H4 ZFAND6 ZFP62 ZFP91 ZHX1 ZMAT2 ZMAT5 ZMIZ1 ZMYM5 ZNF146 ZNF207 ZNF22 ZNF280D ZNF32 ZNF429 ZNF483 ZNF512 ZNF518A ZNF800 ZNRD2 ZRANB2 ZRSR2

Column: mmc3.xlsx-δ-cells-Unnamed_2; mmc3.xlsx-δ-cells-Unnamed_16
Genes (1058): ABCC5 ABHD11 ABHD12 ABI1 ABI2 ABRAXAS1 ACAA2 ACADM ACOX1 ACTR10 ACTR2 ACVR1 ACYP1 ADA2 ADD3 ADGRL2 ADIPOR1 AFF1 AHCYL1 AIG1 AKAP12 AKT3 ALCAM ALDH2 ALDH9A1 ALDOA AMD1 AMFR AMN1 AMPD2 ANAPC11 ANAPC13 ANAPC15 ANAPC7 ANKIB1 ANKRD13A ANKRD40 AP1G1 AP1G2 AP2B1 AP3S1 APOBEC2 APOL1 APOL2 APOOL APP ARAF ARFGEF3 ARFIP1 ARID1B ARID4A ARL16 ARL2BP ARL4A ARMC1 ARMCX2 ARPC1A ARPC5 ARPP19 ARSB ARSD ASB9 ASNSD1 ASPH ASXL1 ATAD1 ATF7 ATG12 ATG13 ATP13A3 ATP2C1 ATP5F1A ATP5F1B ATP5IF1 ATP5MC2 ATP5MF ATP5MF-PTCD1 ATP6AP1 ATP6AP2 ATP6V0B ATP6V0D1 ATP6V0E1 ATP6V1C1 ATP6V1E1 ATP9A ATPAF1 BABAM1 BACC1 BAG5 BAIAP2L1 BAMBI BCAP31 BCHE BEX1 BEX5 BFAR BHLHE40 BIRC2 BLOC1S6 BOD1L1 BOLA3 BRD10 BRIX1 BSCL2 BTBD1 BTBD6 BTBD8 BTG2 BUD23 BZW2 C10orf95 C11orf52 C11orf58 C11orf71 C1D C1GALT1C1 C1orf174 C1orf52 C2CD5 C2orf68 C7orf25 CABP7 CACNA1D CADPS CALM1 CAMK2G CASC3 CAT CBFB CBR1 CBX5 CBY1 CCAR1 CCDC12 CCDC174 CCDC25 CCDC28B CCDC6 CCDC66 CCDC90B CCDC91 CCNT2 CD2AP CD63 CD9 CDC27 CDC50B CDIP1 CDK5RAP1 CDK7 CELF4 CEP20 CEP57 CEP70 CEP95 CERK CERS6 CETN3 CFAP298 CFAP70 CGGBP1 CHCHD1 CHCHD7 CHD1 CHD9 CHID1 CHMP2B CHMP4A CHRAC1 CHURC1 CIBAR1 CIMAP3 CISD1 CISD2 CLIP4 CLTA CLTC CMC1 CMSS1 CNOT7 CNPY3 CNTNAP5 COA4 COASY COMMD3 COMMD4 COMMD7 COMMD8 COPE COPS2 COPS4 COPZ1 CORO1C COX14 COX20 COX7A2 COX7A2L CPNE1 CPSF3 CRADD CREG1 CRIM1 CRIP1 CRKL CRYZL1 CSNK2A1 CSRNP3 CST3 CSTPP1 CTNNAL1 CTR9 CTSK CUL4B CUL5 CUTA CWC15 CWC22 CXADR CXCL16 CYB5D2 CYP4V2 CYP51A1 DAP DAZAP2 DBNDD2 DCAF13 DCK DCTN1 DCTN4 DDX46 DDX6 DECR1 DEFB4A DEMA1 DENND4C DERL2 DGCR6L DHRS2 DHRS7 DHX9 DIABLO DIRAS3 DLG1 DMAC2 DMKN DNAH14 DNAJB1 DNAJB11 DNAJC24 DOCK1 DOP1A DPH1 DPH3 DPH5 DPH6 DPP7 DPP8 DPYSL3 DRAP1 DSTN DTD1 DUSP10 DYNC2H1 DYNC2LI1 DYNLT2B DYNLT3 DZIP3 EAF1 ECI1 EDEM3 EEF1E1 EFCAB14 EFNA5 EFR3A EHF EIF2AK1 EIF2B1 EIF3A EIF3D EIF4E ELAPOR1 ELF1 ELOA ELP5 EMC2 EME1 EMP2 ENPP4 ENSA ERCC3 ERGIC3 ESRRA ETFA EXOC6 F5 FAF2 FAM174A FAM177A1 FAM221A FAM76A FANCF FANCL FAR1 FBXO21 FBXO9 FBXW7 FFAR4 FGF12 FGF14 FLCN FLOT1 FNDC3A FOCAD FOXP1 FOXRED1 FOXRED2 FUBP1 FUCA1 FXYD6 G3BP1 GABARAP GABARAPL2 GABRB3 GAD2 GART GAS2 GATD3 GCH1 GCLM GDAP2 GET1 GFM1 GHITM GHSR GIGYF1 GLE1 GLG1 GLOD4 GLRX2 GMPR2 GNAZ GNE GNG2 GNPDA1 GNPDA2 GOLPH3L GOLT1A GPBP1 GPR108 GPR22 GRAMD2B GRPEL1 GSE1 GSTA4 GUCD1 GUCY1A1 H1-4 H3-3B H3-5 HACL1 HAPSTR1 HCFC1R1 HDAC2 HDDC2 HDDC3 HDGFL3 HEATR6 HEBP1 HEPACAM2 HHEX HIKESHI HIPK2 HMGB2 HMGCL HMGCR HMGN2 HMGN4 HMGN5 HNRNPL HNRNPR HNRNPUL1 HOOK1 HPGD HPRT1 HPS1 HSBP1L1 HSD17B14 HSD17B7 HSP90AB1 HSPA14 HSPA9 HSPE1 HTATSF1 HYCC2 IAH1 IARS2 IBTK IDH3G IDI1 IDS IFI35 IFIT5 IFT25 IFT57 IFT74 IFT81 IFTAP IL10RB ILRUN IMMP1L IMMT ING3 ING4 INIP INPP5B ISCA2 ISL1 ISYNA1 ITCH ITFG1 ITM2C ITPA JADE1 JAM3 JAZF1 JUND KANSL1 KANSL2 KAT5 KAT6A KATNBL1 KCNK1 KCNK3 KCNT2 KIAA0232 KIAA1191 KIDINS220 KIF13B KIF22 KIF3B KIF5B KLHL24 KLHL5 KMT2E KRT222 KRTCAP2 L3HYPDH LACTB2 LAMTOR4 LAP3 LAPTM4A LARP4B LBR LDOC1 LEPR LEPROT LGR4 LHFPL6 LIMCH1 LIN7C LMBRD1 LRCH2 LRPAP1 LRPPRC LRRC34 LRRC41 LRRC42 LRRC58 LSM3 LSM5 LY96 LYPLA1 LYRM7 LYSMD1 MAGED2 MAGI1 MAGT1 MAN1A1 MAN2A1 MANSC1 MAOA MAP1A MAP1B MAP3K2 MARK1 MARK3 MAST4 MAX MBNL2 MCRIP1 MEAF6 MED4 MED8 MET MFSD6 MGAT4A MICU1 MIMS1 MIMS2 MINDY3 MINPP1 MITD1 MKLN1 MKRN2 MLX MMAB MMS19 MOCS2 MPDU1 MPDZ MPZL1 MRAP2 MRPL20 MRPL24 MRPL28 MRPL3 MRPL33 MRPL43 MRPS14 MRPS18C MRPS23 MRPS28 MRPS31 MRPS7 MRTO4 MS4A8 MSH6 MSL1 MTFR1 MTMR2 MTMR6 MTPN MVP MXI1 MYL6B MYT1L N4BP2L2 NAA35 NAA38 NAA50 NADK2 NAGK NAP1L5 NARF NARS1 NAXE NBPF14 NCALD NCAM1 NDFIP1 NDUFAB1 NDUFB4 NDUFB5 NDUFS1 NDUFS2 NDUFS7 NDUFS8 NECAP2 NFE2L1 NGRN NHP2 NIF3L1 NIPSNAP3A NIT1 NME3 NOL4 NOP58 NPC2 NPY NR1D2 NR3C1 NR5A2 NRCAM NSFL1C NSMAF NT5C3A NT5DC1 NUCB2 NUCKS1 NUCLEOLIN NUDT15 NUDT9 NUP107 NVL NXT1 OAZ2 OCIAD2 ODC1 OLFM1 ORC4 OSBPL8 OTUB1 OTUD4 OVCA2 P4HA1 PAFAH1B3 PAICS PALB2 PAM16 PCF11 PCM1 PCNP PCP4 PCSK1 PCSK2 PDCD10 PDCL PDCL3 PDE8B PDHB PDS5B PDX1 PDXK PER3 PEX2 PEX3 PGAP2 PGK1 PGM1 PGM3 PHAX PHIP PHKB PIGP PIGT PIK3C2A PIK3C3 PIP4P2 PIPOX PJA1 PKIB PKIG PLAC8 PLEKHB1 PLOD2 PLPP5 PLPPR2 PMM1 PMPCB PNISR PNMA2 POLDIP2 POLR1H POLR2H PON3 POP5 PPDPF PPFIA1 PPM1B PPM1K PPP1CA PPP1R12A PPP1R14C PPP1R15B PPP1R7 PPP1R9A PPP2CB PPP2R3C PPP3CA PPP3CB PPP4R3B PRAF2 PRDX2 PRDX4 PRELID3B PREPL PRKACB PRKAG1 PRKAR1A PRNP PRP4K PRPF6 PRRC2C PSIP1 PSMA5 PSMB4 PSMB9 PSMC3IP PSMD10 PSMD14 PSME1 PSME4 PTBP3 PTGES3 PTPN3 PTPRA PTS PUF60 PUS3 QPCT QSOX1 R3HDM2 RAB11A RAB13 RAB1B RAB24 RAB33B RAB34 RAB3D RAB4A RAB5A RABAC1 RABEPK RABGGTB RAC1 RAD23A RAD52 RAD9A RADX RAF1 RALYL RANBP2 RANBP6 RANGRF RAP1GAP2 RBBP5 RBBP6 RBBP7 RBBP8 RBFOX2 RBIS RBM23 RBM25 RBM27 RBM3 RBM34 RBP4 RBPJ RBPMS RCAN1 RDH14 RETREG1 RETREG2 REV3L RFXANK RGS2 RHOBTB3 RHOG RIDA RIF1 RIIAD1 RIOK2 RIOK3 RIT1 RNASEH2B RNASEH2C RNF20 RNF34 RNPEP RO60 ROCK1 RPA3 RPH3AL RPL32 RPN1 RPS26 RPS27L RRAGC RSPRY1 RSRP1 RTCB RTL8C RTN1 RTN4 RWDD1 RXYLT1 SAMD12 SAMD5 SAMM50 SAP18 SARAF SBDS SCAMP1 SCAMP2 SCAMP5 SCAPER SCD SCD5 SCOC SDAD1 SDHAF2 SEC11C SEC24C SEC61B SECISBP2 SEL1L SET SETD2 SETX SEZ6L SF3B4 SF3B6 SFT2D1 SGSM2 SH3GLB1 SHLD2 SIAH1 SIPA1L1 SIPA1L3 SIVA1 SKAP2 SLBP SLC23A2 SLC24A5 SLC25A17 SLC25A35 SLC2A13 SLC30A7 SLC35G2 SLC4A8 SLC7A6 SLC7A6OS SLITRK6 SLTM SLU7 SMAD5 SMAP1 SMARCC1 SMARCE1 SMC1A SMIM11 SMIM15 SMIM19 SMIM7 SMS SNAPC3 SNRNP27 SNRPD3 SNX14 SNX3 SOAT1 SON SORL1 SORT1 SPACA9 SPAG16 SPDYA SPG11 SPOCK1 SPRYD3 SPRYD7 SREK1IP1 SRM SRP72 SRP9 SRSF1 SRSF3 SRSF5 SRSF6 SRSF7 SSBP1 SSBP2 SSR2 SST SSTR2 ST13 ST8SIA3 ST8SIA4 STAG1 STRADB STRBP STT3B STX16 STXBP1 STYXL1 SULF2 SUN1 SWAP70 SYAP1 SYCE3 SYNCRIP SYNE2 SZRD1 TADA2A TAF11 TAF12 TAF1B TAF9 TATDN1 TATDN3 TAX1BP1 TBC1D4 TBL1X TBL1XR1 TCEAL2 TCEAL5 TCEAL8 TCF7L2 TCP1 TCTA TCTN2 TDP2 TEAD1 TEFM TERF2 THAP6 THOC7 THYN1 TIA1 TIMM10B TIMM22 TIMM44 TM9SF3 TMBIM4 TMED2 TMED4 TMED6 TMEM106B TMEM126B TMEM127 TMEM141 TMEM161B TMEM167A TMEM177 TMEM223 TMEM35B TMEM45B TMEM51 TMEM59 TMEM60 TMEM64 TMEM69 TMEM80 TMEM87A TMF1 TMX2 TMX3 TNPO2 TNRC6A TOMM5 TOP2B TOR1A TOX TP53INP1 TPD52L2 TPPP3 TPRG1L TRAK2 TRAPPC14 TRAPPC6A TRAPPC6B TRIM2 TRIM23 TRIM44 TRIR TRMT112 TRMT6 TRMT61B TRNT1 TSN TSPAN31 TTC14 TTC8 TTL TUBA1B TUBA4A TUBGCP4 TUSC3 TUT4 TWF1 U2AF1 U2AF1L4 U2SURP UBAP2L UBC UBE2D3 UBE2E3 UBE2G2 UBE2J1 UBE2K UBE2L3 UBE2L6 UBE2N UBE3A UBP1 UBR3 UBR4 UBXN4 UCHL1 UCHL3 UCP2 UFM1 UNC13A UNC50 UPF3A UQCC4 UQCC5 UQCC6 UQCRQ UROD USP14 USP3 USP34 USP37 USP47 UTP4 VAMP2 VAPB VCF2 VEZF1 VMA12 VMA21 VPS13B VPS13C VPS4B VPS50 VPS52 VRK1 VWA1 WAPL WASF3 WASHC3 WASHC4 WASL WBP4 WDR13 WDR26 WDR33 WDR70 WIPI2 WSB2 XRCC5 XRN1 XTBD1 YAF2 YBX1 YIPF6 YWHAG ZBED11 ZC3H11A ZC3H14 ZC3H15 ZC3H7A ZC3HAV1 ZCCHC10 ZCCHC7 ZCCHC9 ZDHHC17 ZDHHC2 ZFAND5 ZFC3H1 ZFYVE16 ZKSCAN1 ZMYM2 ZMYND8 ZNF106 ZNF160 ZNF24 ZNF292 ZNF302 ZNF37A ZNF430 ZNF44 ZNF460 ZNF593 ZNF706 ZNF83 ZZZ3

Column: mmc3.xlsx-acinar_cells-Unnamed_2; mmc3.xlsx-acinar_cells-Unnamed_16
Genes (325): AADAC AARSD1 ABCF1 ACTG1 ADH1C ADSL AK3 AKR7A3 ALB ALDOB AMY2A ANG ANP32B ANPEP ANXA10 APEX1 APRT ARHGAP18 ATG3 AZGP1 B3GNT7 BBIP1 BLNK BLVRB BNIP3 C12orf43 C19orf33 C3 C8orf33 C8orf76 CAMTA1 CATSPERB CCDC28A CCDC86 CCL28 CCT2 CDC37L1 CDH1 CEL CELA2A CELA2B CELA3A CELA3B CHKB CHLSN CHMP1B CLDN4 CLPS CLPTM1L CMTM3 CNOT4 CNPPD1 COBLL1 COMMD2 COPS5 COXFA4L3 CPA1 CPA2 CPA4 CPB1 CPM CTRB1 CTRB2 CTRC CTRL CTSC CUL3 CUZD1 CXCL12 CXCL17 CYB5A DDX39A DERL1 DHPS DHRS3 DIAPH1 DKC1 DNPH1 EBAG9 EBNA1BP2 EDEM2 EEF1G EEF2 EIF2B2 EIF3L EIF4EBP1 ENDOG EPAS1 EPB41L4B ERAP1 ERP27 ERP44 ESRP1 F3 FAAH2 FARP1 FARSA FBL FBXO11 FCHO2 FGL1 FKBP11 FTSJ3 GALNT2 GALNT7 GAMT GATM GFM2 GINM1 GJB1 GLUL GOLGA8B GP2 GPR137B GPR160 GRHPR GSR GSTA1 GSTA2 H1-2 H2AC6 H2BC12 HAMP HBS1L HNRNPA1 HNRNPA3 HNRNPF HPN HSPA1A HSPA8 HSPB1 HSPD1 HTRA2 IFI27 IFRD1 IGBP1 IGF2 IL18 IL22RA1 IL32 IMPDH2 INSR IRF2 KDSR KIAA0319L KIAA0586 KLF3 KLK1 LAMTOR2 LARP1B LETMD1 LGALS2 LLGL2 LRBA LRRC32 LYPLA2 LYRM1 LYZ MAGOHB MAP3K5 MAT2A MECOM MEST METTL1 MGST1 MLXIP MPHOSPH10 MPLKIP MRPL41 MRPL44 MRPS16 MSRB1 MT1A MT1M MTUS1 MUC1 MYCBP NAA16 NAXD NOB1 NOP53 NR0B2 NR2C2AP NSUN3 NSUN6 NTAQ1 NTN4 NUB1 OLFM4 OSER1 PA2G4 PABPC4 PAK2 PAPSS1 PARP2 PARP4 PBXIP1 PDCD4 PDHX PDIA2 PGAP6 PHB2 PIGB PLA2G1B PLPBP PLTP PNLIP PNLIPRP1 PNLIPRP2 POP7 POR PPIP5K2 PRPS2 PRR15L PRRC1 PRRX1 PRSS1 PRSS2 PRSS3 PRSS8 PTER PTGR1 PTMA PTOV1 PTPN2 RAB11FIP1 RAMP1 RANBP9 RARRES2 RASSF6 RCC1 REG1A REG1B REG3A REG3G RER1 REX1BD RNASE1 RNF130 RPL12 RPL13A RPL14 RPL23A RPL27A RPL29 RPL36 RPL4 RPL5 RPL7 RPL7A RPL8 RPL9 RPLP0 RPS12 RPS2 RPS21 RPS24 RPS9 RRBP1 SAA1 SAE1 SEC63 SERP1 SERPINA3 SERPINA4 SERPINB1 SERPINB6 SERPINI2 SF3B3 SGF29 SH2D4A SLC16A12 SLC17A5 SLC25A37 SLC25A5 SLC35D2 SLC39A14 SLC39A7 SLC43A1 SLC44A1 SMAGP SNRPE SOCS4 SORD SP140L SPHK1 SPINK1 SPOUT1 SPX SRPRA ST7 STT3A SYCN TAF1D TC2N TEN1 THBS1 TIMM9 TKT TMBIM1 TMEM101 TMEM163 TMEM216 TMEM97 TNFAIP8 TNPO1 TOB2 TPT1 TRIB2 TRNAU1AP TSFM TUBG1 TXNDC12 USP39 UTP6 WDR77 WWOX XBP1 XPO1 YBX3 YES1 ZDHHC12 ZFAND1 ZFP36L1 ZFYVE21
